Paper: PMC6206515
Gene lists read by software from the paper's tables and supplementary files (Rummagene). Names were converted to human gene symbols, whatever the organism studied; row order is not kept.

Column: 9201374.f1.docx-0-Antigen
Caption: Supplementary Table 1: antibodies used in flow cytometry, immunofluorescence, and immunoblotting analyses  Click here for additional data file
Genes (11): CD14, CD34, CD44, CRX, NT5E, PAX6, POU4F2, PTPRC, RHO, THY1, TUBB3

Column: 9201374.f2.docx-0-Gene
Caption: Supplementary Table 2: primers for gene expression analysis  Click here for additional data file
Genes (11): ACTB, ATOH7, CRX, HES1, NES, NOTCH1, NRL, POU4F2, RCVRN, RHO, TUBB3
